Paper: PMC13464138
Source: Rummagene, which extracts columns of genes from supplementary tables. Genes are given as human symbols even where the study used another organism, and not in the table's order.

Column: mmc2.xlsx-Tumor_O-link-Unnamed_1; mmc2.xlsx-Tumor_O-link-Unnamed_6
Genes (89): AREG, CCL11, CCL13, CCL17, CCL19, CCL2, CCL20, CCL25, CCL26, CCL3, CCL4, CCL7, CCL8, CD28, CD80, CEACAM5, CSF1, CSF2, CSF3, CXCL1, CXCL10, CXCL11, CXCL12, CXCL13, CXCL8, CXCL9, EGF, EPO, FASLG, FGF2, FGF21, FGF23, FLT1, FLT3LG, GZMA, GZMB, HAVCR1, HGF, IFNA2, IFNB1, IFNG, IFNL1, IL10, IL13, IL15, IL16, IL17A, IL17C, IL17D, IL17F, IL18, IL19, IL1A, IL1B, IL1RN, IL2, IL20, IL22, IL25, IL27, IL31, IL32, IL33, IL4, IL4R, IL5, IL6, IL7, KDR, KRT18, LAG3, LIF, LTA, MMP1, MMP12, OLR1, OSM, PDCD1, PGF, TGFA, TNF, TNFRSF4, TNFRSF9, TNFSF10, TNFSF12, TNFSF14, TREM1, TSLP, VEGFA

Column: mmc2.xlsx-Tumor_Nanostring-Unnamed_1; mmc2.xlsx-Tumor_Nanostring-Unnamed_6
Genes (769): A2M, ABCB1, ABL1, ADA, ADORA2A, AICDA, AIRE, AKT3, ALCAM, AMBP, ANP32B, ANXA1, APOE, APP, ARG1, ARG2, ATF1, ATF2, ATG10, ATG12, ATG16L1, ATG5, ATG7, ATM, AXL, B2M, BAGE, BATF, BATF3, BAX, BCL10, BCL2, BCL2L1, BCL6, BID, BIRC5, BLK, BLNK, BMI1, BST1, BST2, BTK, BTLA, C1QA, C1QB, C1QBP, C1R, C1S, C2, C3, C3AR1, C4B, C4BPA, C5, C6, C7, C8A, C8B, C8G, C9, CAMP, CARD11, CARD9, CASP1, CASP10, CASP3, CASP8, CCL1, CCL11, CCL13, CCL14, CCL15, CCL16, CCL17, CCL18, CCL19, CCL2, CCL20, CCL21, CCL22, CCL23, CCL24, CCL25, CCL26, CCL27, CCL28, CCL3, CCL3L1, CCL4, CCL5, CCL7, CCL8, CCND3, CCR1, CCR2, CCR3, CCR4, CCR5, CCR6, CCR7, CCR9, CCRL2, CD14, CD160, CD163, CD164, CD180, CD19, CD1A, CD1B, CD1C, CD1D, CD1E, CD2, CD200, CD207, CD209, CD22, CD24, CD244, CD247, CD27, CD274, CD276, CD28, CD33, CD34, CD36, CD37, CD38, CD3D, CD3E, CD3G, CD4, CD40, CD40LG, CD44, CD46, CD47, CD48, CD5, CD53, CD55, CD58, CD59, CD6, CD63, CD68, CD69, CD7, CD70, CD74, CD79A, CD79B, CD80, CD81, CD83, CD84, CD86, CD8A, CD8B, CD9, CD96, CD99, CDH1, CDH5, CDK1, CDKN1A, CEACAM1, CEACAM6, CEACAM8, CEBPB, CFB, CFD, CFI, CFP, CGAS, CHIT1, CHUK, CKLF, CLEC4A, CLEC4C, CLEC5A, CLEC6A, CLEC7A, CLU, CMA1, CMKLR1, COL3A1, COLEC12, CR1, CR2, CREB1, CREB5, CREBBP, CRP, CSF1, CSF1R, CSF2, CSF2RB, CSF3, CSF3R, CT45A1, CTAG1B, CTAGE1, CTCFL, CTLA4, CTSG, CTSH, CTSL, CTSS, CTSW, CX3CL1, CX3CR1, CXCL1, CXCL10, CXCL11, CXCL12, CXCL13, CXCL14, CXCL16, CXCL2, CXCL3, CXCL5, CXCL6, CXCL8, CXCL9, CXCR1, CXCR2, CXCR3, CXCR4, CXCR5, CXCR6, CYBB, CYFIP2, CYLD, DDX43, DEFB1, DMBT1, DOCK9, DPP4, DUSP4, DUSP6, EBI3, ECSIT, EGF, EGFR, EGR1, EGR2, ELANE, ELK1, ENG, ENTPD1, EOMES, EP300, EPCAM, ETS1, EWSR1, F12, F13A1, F2RL1, FADD, FAP, FAS, FASLG, FCER1A, FCER1G, FCER2, FCGR1A, FCGR2A, FCGR2B, FCGR3A, FEZ1, FLT1, FLT3, FLT3LG, FN1, FOS, FOXJ1, FOXP3, FPR2, FUT5, FUT7, FYN, GAGE1, GATA3, GBP1, GNLY, GPI, GTF3C1, GZMA, GZMB, GZMH, GZMK, GZMM, HAMP, HAVCR2, HCK, HIF1A, HLA-A, HLA-B, HLA-C, HLA-DMA, HLA-DMB, HLA-DOB, HLA-DPA1, HLA-DPB1, HLA-DQA1, HLA-DQB1, HLA-DRA, HLA-DRB1, HLA-DRB3, HLA-DRB4, HLA-E, HLA-G, HMGB1, HRAS, HSD11B1, ICAM1, ICAM2, ICAM3, ICAM4, ICAM5, ICOS, ICOSLG, IDO1, IFI16, IFI27, IFI35, IFIH1, IFIT1, IFIT2, IFITM1, IFITM2, IFNA1, IFNA17, IFNA2, IFNA7, IFNA8, IFNAR1, IFNAR2, IFNB1, IFNG, IFNGR1, IFNL1, IFNL2, IGF1R, IGF2R, IGLL1, IKBKB, IKBKE, IKBKG, IL10, IL10RA, IL11, IL11RA, IL12A, IL12B, IL12RB1, IL12RB2, IL13, IL13RA1, IL13RA2, IL15, IL15RA, IL16, IL17A, IL17B, IL17F, IL17RA, IL17RB, IL18, IL18R1, IL18RAP, IL19, IL1A, IL1B, IL1R1, IL1R2, IL1RAP, IL1RAPL2, IL1RN, IL2, IL21, IL21R, IL22, IL22RA1, IL22RA2, IL23A, IL23R, IL24, IL25, IL26, IL27, IL2RA, IL2RB, IL2RG, IL3, IL32, IL33R, IL34, IL36R, IL3RA, IL4, IL4R, IL5, IL5RA, IL6, IL6R, IL6ST, IL7, IL7R, IL9, ILF3, INPP5D, IRAK1, IRAK2, IRAK4, IRF1, IRF2, IRF3, IRF4, IRF5, IRF7, IRF8, IRF9, IRGM, ISG15, ISG20, ITCH, ITGA1, ITGA2, ITGA2B, ITGA4, ITGA5, ITGA6, ITGAE, ITGAL, ITGAM, ITGAX, ITGB1, ITGB2, ITGB3, ITGB4, ITK, JAK1, JAK2, JAK3, JAM3, JAML, KIR3DL1, KIR3DL2, KIR3DL3, KIT, KLRB1, KLRC1, KLRC2, KLRC3, KLRD1, KLRF1, KLRG1, KLRK1, LAG3, LAIR1, LAIR2, LAMP1, LAMP2, LAMP3, LBP, LCK, LCN2, LCP1, LGALS3, LIF, LILRA1, LILRA4, LILRA5, LILRB1, LILRB2, LILRB3, LRP1, LRRN3, LTA, LTB, LTBR, LTF, LTK, LY86, LY9, LY96, LYN, MAF, MAGEA1, MAGEA12, MAGEA3, MAGEA4, MAGEB2, MAGEC1, MAGEC2, MAP2K1, MAP2K2, MAP2K4, MAP3K1, MAP3K5, MAP3K7, MAP4K2, MAPK1, MAPK11, MAPK14, MAPK3, MAPK8, MAPKAPK2, MARCO, MASP1, MASP2, MAVS, MBL2, MCAM, MEF2C, MEFV, MERTK, MFGE8, MICA, MICB, MIF, MKI67, MME, MNX1, MPPED1, MR1, MRC1, MS4A1, MS4A2, MSR1, MST1R, MUC1, MX1, MYD88, NCAM1, NCF4, NCR1, NEFL, NFATC1, NFATC2, NFATC3, NFATC4, NFIL3, NFKB1, NFKB2, NFKBIA, NKG7, NLRC5, NLRP3, NOD1, NOD2, NOS2, NOTCH1, NOTCH2, NRP1, NT5E, NUP107, OAS1, OAS2, OAS3, OASL, OAZ1, OSM, PASD1, PAX5, PBK, PDCD1, PDCD1LG2, PDGFC, PDGFRB, PECAM1, PIK3CD, PIK3CG, PIN1, PLA2G1B, PLA2G6, PLAU, PLAUR, PMCH, PNMA1, POLR1G, POU2AF1, POU2F2, PPARG, PPBP, PRAME, PRF1, PRG2, PRKCD, PRKCE, PRM1, PSEN1, PSEN2, PSMB10, PSMB7, PSMB8, PSMB9, PSMD7, PTEN, PTGDR2, PTGER4, PTGS2, PTPRC, PVR, PYCARD, RAG1, REL, RELA, RELB, REPS1, RIGI, RIPK2, ROPN1, ROR2, RORA, RORC, RPS6, RRAD, RUNX1, RUNX3, S100A12, S100A7, S100A8, S100B, SAA1, SBNO2, SELE, SELL, SELPLG, SEMG1, SERPINB2, SERPING1, SFRP1, SH2B2, SH2D1A, SH2D1B, SIGIRR, SIGLEC1, SIRPA, SLAMF1, SLAMF6, SLAMF7, SLC11A1, SMAD2, SMAD3, SMAD5, SMPD3, SOCS1, SPA17, SPACA3, SPANXB1, SPINK5, SPN, SPO11, SPP1, SSX1, SSX4, ST6GAL1, STAT1, STAT2, STAT3, STAT4, STAT5B, STAT6, STING1, SYCP1, SYK, SYT17, TAB1, TAL1, TANK, TAP1, TAP2, TAPBP, TARP, TBK1, TBX21, TCF7, TFE3, TFEB, TFRC, TGFB1, TGFB2, TGFB3, TGFBR1, TGFBR2, THBD, THBS1, THY1, TICAM1, TICAM2, TIGIT, TIRAP, TLR1, TLR10, TLR2, TLR3, TLR4, TLR5, TLR6, TLR7, TLR8, TLR9, TMEFF2, TNF, TNFAIP3, TNFAIP6, TNFRSF10B, TNFRSF10C, TNFRSF11A, TNFRSF11B, TNFRSF12A, TNFRSF13B, TNFRSF13C, TNFRSF14, TNFRSF17, TNFRSF18, TNFRSF1A, TNFRSF1B, TNFRSF25, TNFRSF4, TNFRSF8, TNFRSF9, TNFSF10, TNFSF11, TNFSF12, TNFSF13, TNFSF13B, TNFSF14, TNFSF15, TNFSF18, TNFSF4, TNFSF8, TOLLIP, TP53, TPSAB1, TPTE, TRAF1, TRAF2, TRAF3, TRAF6, TREM1, TREM2, TTK, TWIST2, TXK, TXNIP, TYK2, UBC, ULBP2, USP9Y, VCAM1, VEGFA, VEGFB, VEGFC, WNT10A, WNT11, WNT4, WNT5A, WNT5B, XCL2, XCR1, YTHDF2, ZAP70, ZNF205
